Paper: PMC8841288
Gene lists read by software from the paper's tables and supplementary files (Rummagene). Names were converted to human gene symbols, whatever the organism studied; row order is not kept.

Column: mmc1.docx-0-Opposite_trend_in_AsPC-1_vs_SU_86_86
Caption: Multimedia component 1
Genes (260): ABCA2, ABCB11, ABCG2, ABHD12, ABHD6, ACAA2, ACACB, ACAD10, ACAD8, ACBD3, ACOX3, ACOXL, ACSL1, ACSL6, ACSM3, AFP, AGK, AGPAT2, AGPAT3, AGPAT5, AGRN, AJUBA, AKR1A1, AKR1B1, AKR1B10, AKR1C1, AKR1C2, AKR1C4, AKT1, AKT2, ALDH1A1, ALDH1B1, ALDH1L1, ALDH1L2, ALDH3A1, ALDH4A1, ALDH5A1, ALDH6A1, ALDH8A1, ALG12, ALG13, ALOX5, ALPI, AMBRA1, AOAH, APOE, APOL2, ARSA, ARSL, ASAH2, ASPG, B4GALT4, BCO2, BPNT2, CARM1, CAV1, CBR4, CD74, CDK4, CDS1, CEACAM1, CHAT, CLN8, CLU, CPNE7, CPTP, CRABP2, CRAT, CREM, CRYL1, CSNK1G2, CSNK2A2, CSNK2B, CUBN, CYB5R1, CYGB, CYP3A5, CYP4F3, CYP51A1, DAB2IP, DGKA, DHRS12, DHRS2, DHRS3, ECHDC1, EGFR, EHHADH, ENPP7, EPHA8, EPHX2, ERBB3, ERBB4, EREG, ERG28, ETFB, ETFDH, ETNK1, FADS1, FADS3, FAM135B, FAR2, FDX2, FDXR, FGFR4, FYN, GBA3, GDE1, GDPD1, GGPS1, GK2, GLA, GLIPR1, GLTP, GLYCTK, GM2A, GOLM1, GPAA1, GPD1, GPD1L, GPX7, GPX8, GRHL1, HSD3B7, HSPG2, IGFBP7, IMPA2, INPP4B, INPP5J, INPP5K, INPPL1, IRS1, IRS2, ISYNA1, ITGB8, KIT, LCK, LDAH, LIPA, LPGAT1, LPL, LSS, MCEE, MECP2, MET, MID1IP1, MOGAT1, MORC2, MPDU1, MPPE1, MTM1, MTMR1, MTMR2, MTOR, NAA40, NAGA, NCOA6, NCOR1, NDUFAB1, NFYB, NPC1, NPHP3, NR1H2, NR5A2, NRBF2, NUDT19, OMA1, OSBPL1A, OSBPL2, OSBPL3, OSBPL8, OSBPL9, OXCT2, PANK2, PBX1, PC, PCCA, PCK1, PCYT2, PDGFRA, PDGFRB, PDK3, PDP2, PDSS1, PECR, PEX7, PGP, PHYH, PI4KA, PIGQ, PIGU, PIK3C2A, PIK3C2B, PIK3R1, PIP4P2, PIP5K1A, PISD, PITPNM1, PLA2G4C, PLAA, PLBD2, PLCB1, PLCB3, PLCD3, PLCG2, PLCL1, PLCZ1, PLEKHA1, PLPP4, PLPPR3, PNPLA6, POGLUT1, POGLUT3, PON2, PPARD, PPP4R3B, PPT2, PRKAA2, PRKAB2, PRKAG2, PRKCD, PTDSS1, PTGES3, PTK2B, PTPN13, PTPRQ, RB1, RBP1, RLBP1, RUFY1, SBF1, SDC1, SESN2, SIRT2, SLC27A1, SLC27A3, SLC27A4, SMPDL3A, SMPDL3B, SNCA, SORBS1, SORL1, SQLE, SRC, STARD10, STARD4, STS, SULT1A3, TBL1X, TIAM2, TM7SF2, TSPOAP1, UGT1A1, UGT1A7, UGT1A8, UGT1A9, UGT8, VAC14, VAV2, WDTC1, ZNF593
